Gene lists read by software from the paper's tables and supplementary files (Rummagene). Names were converted to human gene symbols, whatever the organism studied; row order is not kept.

Genes (19): ADGRG6, BCAS1, BCR, COX4I1, FASN, GPHN, IGF1, KPRP, KRT27, LMAN2, LPA, MGAT1, NID1, NT5E, NUTF2, PALS1, PPBP, TNC, VCAN
Column: fimmu-16-1543817.nxml-Table_2-Covariate

Paper: PMC12035445
